Source: Rummagene, which extracts columns of genes from supplementary tables. Genes are given as human symbols even where the study used another organism, and not in the table's order.

Genes (279): AAAS, ABHD6, ACACA, ACY3, ADAM10, ADAMTS19, ADO, ADORA1, ADSL, AGPS, AHSA1, ALCAM, ANGPTL2, ANLN, ANO4, ARHGEF2, ARMC1, ATG4C, ATPSCKMT, BBS10, BCHE, C2CD3, C2CD5, CALCOCO1, CAMKMT, CARNMT1, CARS2, CCDC125, CCDC14, CCNA1, CCNA2, CDC42SE1, CDH1, CEP290, CEP97, CHKA, CHORDC1, CLASP2, CLCA4, CLEC9A, CLK4, CMC2, CNDP1, CNOT2, CNTNAP4, CPEB2, CPNE1, CREB1, CRELD1, CRHBP, CTCF, CTTNBP2, CXADR, CYB561D1, DBNDD2, DDX18, DENND11, DHFR, DHX40, DLC1, DLG1, DNAJA1, DPYSL5, DUSP10, DUSP16, ELMOD3, ELP1, EML2, ENPP4, ERMP1, ESS2, ETV5, FA2H, FAM13C, FANCL, FASTKD1, FIG4, FKBP4, FMNL2, FRMD4B, FSCN1, FSHB, GALNT7, GBP4, GCC1, GCNA, GLTP, GNAI1, GOLGA7, GPCPD1, GPR85, GREM1, GRM3, HACE1, HAPLN1, HBS1L, HDAC9, HERC4, HHATL, HNRNPH3, HNRNPU, HSBP1, HSP90AA1, HSPA1A, HSPA1L, HSPA5, HSPA8, HSPH1, IFIH1, IFIT1, IFIT2, ING3, ING4, INO80C, INPP1, INSIG1, INTS13, IPO13, ISOC1, IVNS1ABP, KAZN, KBTBD3, KCNJ2, KCTD7, KDM4C, KLC4, KLHL28, KLHL32, KLHL4, KLRG1, LANCL1, LBH, LIG4, LIMCH1, LIPA, LRRC63, LTN1, LYSMD1, MAP4K5, MARK2, MCTS1, MED20, MEGF10, MFN1, MOG, MOSPD2, MPDZ, MRPS5, MSH2, MSMO1, MTMR10, MTRR, MYADM, MYLIP, MYO1D, NAPEPLD, NIPA1, NKAIN2, NLGN3, NOL11, NR4A2, NSL1, NSUN4, NXPE3, NXPH2, OAS1, OMG, OTUD4, P2RY12, PAK1IP1, PAPOLG, PDE6B, PDE8A, PEX5L, PIGU, PLD1, PLEKHA1, PLPPR1, PLXDC1, PNPT1, POGLUT2, POLR3B, POPDC3, PPID, PPP1R21, PPP1R9A, PRIM1, PRKD1, PROM1, PRP4K, PRR5L, PTGES3, PXK, RACGAP1, RASGRP3, RBM4B, RBM6, RERGL, RNF125, RTN4, RTTN, SCAI, SCD, SCLT1, SCLY, SEMA6D, SEPTIN7, SFT2D1, SH3YL1, SLC16A7, SLC22A15, SLC25A13, SLC35A5, SLC38A2, SLC39A10, SLC39A6, SLC44A1, SLFN12L, SMCHD1, SNX16, SPAG9, SPPL3, SQLE, SRSF6, SRSF7, ST3GAL6, STAM2, STARD4, STIL, STIP1, STRN, SYNDIG1, TARDBP, TDRKH, THBS2, TIA1, TLE4, TMC7, TMEM131L, TMTC4, TOGARAM1, TP53RK, TRA2A, TRA2B, TRAF6, TRERF1, TRIM59, TRMT13, TSEN15, TSLIG3A, TTC14, TTN, TUBA1B, TUBE1, U2SURP, UBA6, UBE2G1, URB1, USP19, USP28, UTP6, VASH1, VLDLR, VPS35L, VPS41, WASHC5, WDFY1, WDR27, WDR36, XAF1, ZBTB40, ZDHHC6, ZFR, ZNF280D, ZNF397, ZNF571, ZNF607, ZNF644, ZNF737
Column: ijsc-18-3-263-supple2.xlsx-Sheet1-Alcohol-suppressed

Paper: PMC12394083
